Gene lists read by software from the paper's tables and supplementary files (Rummagene). Names were converted to human gene symbols, whatever the organism studied; row order is not kept.

Genes (14): ACTA1 CELF4 COBLL1 GFRA1 IL22RA1 KRT17 LAMP3 MACROH2A1 MALL MAST4 NDUFA10 RAB25 S100A9 WDR13
Column: kepi-11-09-1205176.nxml--Methylation_Core_data
Caption: and WDR13 showed both promoter hypermethylation as well as expression downregulation in pN+ OOSCC (**Table 1**)  Epigenetically downregulated genes in pN+ OSCC. All 14 potentially epigenetically downregulated genes in pN+ OSCC compared to pN0 OSCC after cross-reference of expression microarray and MethylCap-Seq data (see Fig. 1). The positive and negative predictive value of the reads for pN+ status, associated hypermethylation, read distribution between pN0 and pN+ OSCC, and predictive value of the methylation data are illustrated. P-value for the differential DNA methylation was calculated using the Mann-Whitney-U test. Positive and negative predictive value for the methylation status of all MCs were calculated as follows: OOSCC with a read count of ≥ 3 reads were considered true positives and OOSCC with a count read<3 were considered true negatives. Subsequently, the positive predictive value was then calculated as: (true positive pN+ OOSCC) / (true positive pN+ OOSCC + false positive pN0 OOSCC). Finally, the negative predictive value was calculated as: (true negative pN0 OOSCC) / (true negative pN0 OOSCC + false negative pN+ OOSCC)Gene nameRAB25COBLL1GFRA1S100A9LAMP3ACTA1KRT17MAST4IL22RA1BRUNOL4NDUFA10MALLWDR13H2AFY

Paper: PMC5048719
